Paper: PMC12268796
Source: Rummagene, which extracts columns of genes from supplementary tables. Genes are given as human symbols even where the study used another organism, and not in the table's order.

Column: CTM2-15-e70403.nxml-TABLE_2-Regulatory_factor
Genes (11): CEMIP, CXCL1, GRN, IRGQ, ITGB4, LAMTOR1, NBR1, NDRG1, PACSIN1, RIPK2, YTHDF1
